Paper: PMC8140183
Source: Rummagene, which extracts columns of genes from supplementary tables. Genes are given as human symbols even where the study used another organism, and not in the table's order.

Column: CTM2-11-e431-s003.docx-0-TNFRSF14
Caption: Finally, 146 potential genes were acquired from the KEGG and Reactome pathway databases (Table **S2**)  Supporting Information  Click here for additional data file
Genes (24): PRR5 MTOR MAPKAP1 GRAP2 BTLA AKT2 CD86 CD80 CD28 RICTOR ICOSLG AKT1 PPP2R5D PIK3R3 PIK3R1 PTPN6 ICOS PIK3R2 PDPK1 LCK AKT3 PTPN11 FYN PIK3CA

Column: CTM2-11-e431-s003.docx-0-MLST8
Caption: Finally, 146 potential genes were acquired from the KEGG and Reactome pathway databases (Table **S2**)  Supporting Information  Click here for additional data file
Genes (24): PAK3 MAP3K8 CDC42 HLA-DQA2 PDCD1 YES1 CD274 PDCD1LG2 CSK MAP3K14 IKBKB LYN TRIB3 HLA-DQA1 PAK2 SRC CD4 HLA-DPA1 VAV1 PAK1 GRB2 RAC1 THEM4 HLA-DRA

Column: CTM2-11-e431-s003.docx-0-HLA-DRB1
Caption: Finally, 146 potential genes were acquired from the KEGG and Reactome pathway databases (Table **S2**)  Supporting Information  Click here for additional data file
Genes (18): NCOR2 PPP2R5A CD3D HLA-DRB5 CD3E HLA-DQB2 HLA-DPB1 HLA-DQB1 PPP2R5B CTLA4 HLA-DRB4 PPP2R5C CSNK2A2 CD3G CD247 PPP2R1A HLA-DRB3 PPP2R1B

Column: CTM2-11-e431-s003.docx-0-PPP2R5E
Caption: Finally, 146 potential genes were acquired from the KEGG and Reactome pathway databases (Table **S2**)  Supporting Information  Click here for additional data file
Genes (24): MAP2K1 MAP2K2 ALK EML4 CHUK EGF NRAS RPS6KB2 MAPK1 KRAS PTEN MAPK3 RPS6KB1 PIK3CB JUN PPP2CB RAF1 PPP2CA HIF1A FOS HRAS PIK3CD NFKBIE EGFR

Column: CTM2-11-e431-s003.docx-0-NFKB1
Caption: Finally, 146 potential genes were acquired from the KEGG and Reactome pathway databases (Table **S2**)  Supporting Information  Click here for additional data file
Genes (24): TLR9 TRAF6 TIRAP IFNGR1 RELA CSNK2A1 TLR2 BATF2 STAT3 NFATC1 NFATC2 JAK1 IFNGR2 NFATC3 TICAM2 BATF TLR4 IFNG STAT1 JAK2 BATF3 MYD88 TICAM1 CSNK2A3

Column: CTM2-11-e431-s003.docx-0-CSNK2B
Caption: Finally, 146 potential genes were acquired from the KEGG and Reactome pathway databases (Table **S2**)  Supporting Information  Click here for additional data file
Genes (20): MAP2K6 PLCG1 MAPK11 PPP3R1 PPP3R2 MAPK12 RASGRP1 PPP3CB MAPK14 NFKBIA ZAP70 MAP3K3 LAT PPP3CA MAP2K3 PRKCQ MAPK13 IKBKG NFKBIB PPP3CC

Column: CTM2-11-e431-s004.docx-0-Gene_pair_1
Caption: iterations (Figure 1B‐C), and finally, 12 gene pairs, included 13 genes, were identified (Table **S3**)  Supporting Information  Click here for additional data file
Genes (9): FYN FOS IFNGR2 CSNK2A1 PPP2R1B CHUK CD4 MAP2K1 MAP2K3

Column: CTM2-11-e431-s004.docx-0-Gene_pair_2
Caption: iterations (Figure 1B‐C), and finally, 12 gene pairs, included 13 genes, were identified (Table **S3**)  Supporting Information  Click here for additional data file
Genes (7): PPP2R1B LYN MAP2K3 NRAS PIK3R1 TRIB3 FYN
